Source: Rummagene, which extracts columns of genes from supplementary tables. Genes are given as human symbols even where the study used another organism, and not in the table's order.

Genes (5): ACKR2 DIO3 DIO2 UBA7 MAB21L3
Column: srep37853.nxml--Unnamed_0
Caption: the GA begin with an increased dose which tapers off as the treatment progresses (**Table 2**)  Comparison of dosage vectors produced by the GA with deterministic modellingD1D2D3D4D5D6D7D8

Paper: PMC5124968
